Paper: PMC8062268
Source: Rummagene, which extracts columns of genes from supplementary tables. Genes are given as human symbols even where the study used another organism, and not in the table's order.

Column: 41388_2021_1743_MOESM11_ESM.xlsx-Sheet1-Unnamed_3
Caption: genes were identified to have a positive and negative association with LINC01614, respectively (Table **S9**)  Table S9
Genes (543): AAGAB AATF ABAT ABCF2 ACOT11 ACOT9 ACTN1 ACVR1 ADAM12 ADGRE2 ADO ADRM1 ADSL AIMP1 AIMP2 AIRIM ALDH1A3 ALDH6A1 ALKBH1 ALKBH2 ALPK2 ALS2 AMIGO2 ANKLE2 ANKRD1 ANKRD50 ANTXR2 ANXA5 AP1S2 APMAP APOL2 ARHGEF37 ARL4C ARSB ASPN ATP6V1E1 AXL BCAT1 BCCIP BCL2L1 BICD1 BLOC1S2 BMS1 BRF2 BRIX1 BTBD1 BUD31 C12orf60 C16orf89 CACUL1 CALB2 CAMSAP2 CARM1 CARS1 CARS2 CBFB CCDC59 CCDC86 CCL26 CCN1 CCND1 CCT2 CCT6A CDC42EP3 CDCA4 CDH13 CDK7 CEBPB CEMIP CERS2 CHN1 CHORDC1 CHST11 CHUK CIAPIN1 CKLF-CMTM1 CLEC3B CLMP CLN6 CLTC COA7 COPRS CORO1C CRISPLD2 CSGALNACT2 CSNK2A1 CSNK2A2 CTCF CTPS1 CXCL8 CYB561A3 DCAF13 DCBLD1 DCBLD2 DCUN1D3 DCUN1D5 DDIAS DDX10 DDX23 DDX31 DDX41 DDX56 DENR DGKI DHX33 DHX9 DKC1 DNAJC14 DNAJC9 DOCK10 DOCK4 DPP9 DPYSL3 DRG1 DUSP14 DUSP7 DYRK3 E2F6 EAF1 EARS2 EBNA1BP2 ECHDC2 ECM1 EEF1AKMT1 EHD4 EIF1AD EIF2S1 EIF2S3 EIF3D EIF5A2 ELK3 EMC4 EMC7 EMID1 ENC1 ENG EPDR1 ERGIC2 ETS1 ETV5 EVC EXO1 EXOSC10 EXOSC3 FAF2 FAM219A FAM91A1 FAP FBP2 FBXL7 FERMT2 FHL3 FHOD1 FKBP14 FMNL2 FRMD5 FRMD6 FTSJ1 FTSJ3 G3BP1 GALNT13 GBX2 GEM GEMIN5 GFPT2 GINS3 GLIPR1 GLRX3 GNA12 GNB1 GNB4 GPN1 GREM1 GRIA4 GRPEL1 GSTO1 GTF2H1 GTPBP10 GYG1 HARS1 HAUS2 HAVCR2 HIF1A HIVEP3 HMGXB3 HOMER3 HSPA1B HSPA4 HSPA6 HSPA8 HSPA9 HSPH1 IDS IFFO1 IL11 IL6 INPP5F INTS13 IPO11 IPO5 ITGA2 ITGA5 ITGBL1 ITPRIP JCAD JKAMP JPT2 KAZALD1 KCNE2 KCTD10 KDSR KIAA1549L KIAA1755 KIF17 KIFC3 KPNA4 KRR1 KRT81 KXD1 LAMC2 LARP4 LCN10 LDHD LGALS9C LIMK1 LIMS1 LMAN2L LPCAT1 LPCAT2 LRP8 LRRC8C LSG1 LURAP1L LYAR MAGIX MAK16 MAP1LC3B MAP4K4 MAPK1 MED15 MET METTL1 MFSD12 MICAL2 MINDY1 MMGT1 MOV10L1 MRPL32 MRPL58 MRPL9 MSANTD3 MSN MSX1 MTAP MTDH MTHFD1L MTHFD2 MTMR6 MUC5AC MYO1B NAA15 NAE1 NAF1 NARS2 NAV3 NCEH1 NCK1 NEFH NEIL1 NEIL3 NFE2L3 NFIL3 NFYA NIP7 NOB1 NOC3L NOG NOL11 NOLC1 NOP2 NRIP3 NRP1 NRP2 NVL NXT1 OGFOD1 ORC3 OSBPL8 PACC1 PAK1IP1 PAK2 PALM2AKAP2 PCDHGA2 PCDHGA9 PCDHGB2 PDCD1LG2 PDLIM7 PDP1 PDZD8 PEA15 PELO PFDN1 PFDN2 PGAM5 PHC2 PICALM PINX1 PIP4K2A PISD PITPNB PLAUR PLK2 PLK3 PLOD3 PLPPR2 PMAIP1 PMEPA1 PNO1 PNPLA7 PNPT1 PODXL POLR1A POLR1B POLR3C POLR3H POLR3K PPP1R18 PPP2R2D PPP3CC PRDM6 PRNP PRPF4 PRPS1 PRR5L PSMA5 PSMB7 PSMC2 PSMC4 PSMC5 PSMD11 PSMD12 PSMD13 PSMD2 PSME3 PSMG1 PSPH PTDSS1 PTHLH PTK2 PTPN1 PTPN11 PUM3 PVR PWP1 QTRT2 RAB11FIP5 RAB29 RAB3IL1 RAB7A RAE1 RAI14 RALB RANBP9 RAP1B RARS1 RBBP5 RBM28 RCE1 RCL1 RELT REXO2 REXO4 RGS17 RIC8A RIPOR1 RNF114 RNF149 RNF4 RNF41 RORC RPAP3 RPF2 RPL22L1 RPP30 RRAGC RRM2 RRN3 RRP1B RSL1D1 RTN4 RUNX1 RWDD4 RXYLT1 S100A11 SACS SAV1 SDAD1 SELPLG SEMA7A SEPTIN11 SERPINE1 SERPINE2 SETD7 SF3A3 SF3B4 SFXN1 SH2B3 SH3GLB1 SH3KBP1 SHC4 SINHCAF SIRPA SIRPB1 SLC15A4 SLC20A1 SLC25A17 SLC25A19 SLC25A32 SLC2A1 SLC30A5 SLC35E4 SLC35F2 SLC38A12 SLC3A2 SLC7A5 SMPD3 SMS SMU1 SMYD5 SNAPC1 SOCS5 SP100 SP110 SPATA33 SPATS2L SPHK1 SPOCD1 SPRED1 SPRED3 SPTY2D1 SRM SSH1 SSR3 STAMBPL1 STARD7 STC2 STK10 STRAP STRIP2 SULT1C2 SYNCRIP SZRD1 TAP2 TARS1 TBCE TBL2 TCEA3 TGFB1I1 THAP1 TIGAR TIMM17A TIMP2 TINAGL1 TIPIN TMEM126B TMEM158 TMEM184B TMEM184C TMEM33 TMEM39A TMT1A TMX2 TMX3 TNFRSF12A TNPO1 TNPO3 TOMM34 TPD52L2 TRIB3 TRIO TRPM2 TSLIG3B TSLP TSR1 TTC27 TWNK U2SURP UBASH3B UBE2D1 UBE2F UBE2L3 UBE2Z UBIAD1 UBQLN1 UBTD1 ULBP2 UMPS URB2 USP14 USP31 UTP14A UTP15 UTP20 UTP23 UTP25 UTP4 UTP6 UXS1 VAC14 VAT1 VCL VEGFC VIM VKORC1L1 VOPP1 WBP11 WDFY1 WDR1 WDR12 WDR36 WDR43 WDR45B WDR74 WDR76 WRNIP1 XPO4 XPO6 XPOT YARS1 YKT6 YRDC YWHAG YWHAH YWHAQ ZCCHC4 ZEB1 ZFP1 ZFP64 ZFP69B ZFP91 ZKSCAN5 ZPR1 ZWILCH
